Paper: PMC9010207
Gene lists read by software from the paper's tables and supplementary files (Rummagene). Names were converted to human gene symbols, whatever the organism studied; row order is not kept.

Column: OMCL2022-8438528.nxml--Unnamed_0
Caption: PTGS2, CS, IREB2, and RPL8; the sequences of these primer pairs are listed in **Table 1**  Primer sets used for qPCRATP5G3PTGS2IREB2CSRPL8TNF-αIL-6IL-1ββ-Actin
Genes (7): IL1B ATP5MC3 IREB2 CS PTGS2 RPL8 IL6
